Paper: PMC10740425
Gene lists read by software from the paper's tables and supplementary files (Rummagene). Names were converted to human gene symbols, whatever the organism studied; row order is not kept.

Column: biomedicines-11-03134.nxml--Compound_ID
Caption: the potential of these compounds to function as indirect antivirals by modulating host pathways (**Table 2**)  Potential biological activities of the hit drugsC3C5C8C19C7C10C9C11
Genes (5): C12orf57 C9 C7 C3 C5
